Paper: PMC12181347
Source: Rummagene, which extracts columns of genes from supplementary tables. Genes are given as human symbols even where the study used another organism, and not in the table's order.

Column: 41598_2025_6518_MOESM1_ESM.docx-0-Atom1; 41598_2025_6518_MOESM1_ESM.docx-0-Atom2
Genes (7): C12orf57, C2, C4A, C5, C6, C7, C9

Column: 41598_2025_6518_MOESM1_ESM.docx-0-Atom1_1
Genes (7): BBS9, C12orf57, C2, C7, C9, PLAC8, SSNA1

Column: 41598_2025_6518_MOESM1_ESM.docx-2-Atom1; 41598_2025_6518_MOESM1_ESM.docx-2-Atom2
Genes (8): C2, C3, C4A, C5, C6, C7, NR4A1, SUPT20H

Column: 41598_2025_6518_MOESM1_ESM.docx-3-Atom1; 41598_2025_6518_MOESM1_ESM.docx-5-Atom1
Genes (10): BBS9, C2, C3, C4A, C5, C6, C7, NR4A1, PLAC8, SUPT20H

Column: 41598_2025_6518_MOESM1_ESM.docx-3-Atom2
Genes (9): BBS9, C2, C3, C4A, C5, C6, C7, PLAC8, SUPT20H

Column: 41598_2025_6518_MOESM1_ESM.docx-4-Atom1; 41598_2025_6518_MOESM1_ESM.docx-4-Atom2; 41598_2025_6518_MOESM1_ESM.docx-6-Atom1; 41598_2025_6518_MOESM1_ESM.docx-6-Atom2; 41598_2025_6518_MOESM1_ESM.docx-8-Atom1; and 3 more
Genes (9): C2, C3, C4A, C5, C6, C7, NR4A1, PLAC8, SUPT20H
